Source: Rummagene, which extracts columns of genes from supplementary tables. Genes are given as human symbols even where the study used another organism, and not in the table's order.

Genes (804): A4GALT, ABCB8, ABCF2, ABCG1, ABHD17C, ABHD6, ABLIM1, ABTB1, ACAD8, ACADS, ACRBP, ACTMAP, ACTR1B, ACTR3B, ACTRT3, ADA2, ADAM10, ADAMTS8, ADGRB1, ADGRF5, ADGRG1, ADH5, ADRA2A, AFG3L2, AGAP3, AGBL4, AGGF1, AGO2, AIG1, AJAP1, AK5, AKR1B1, AKT2, ALDH4A1, ALG10B, ALX1, AMBP, ANKFY1, ANO4, APBB3, APLP2, ARF3, ARHGAP28, ARHGAP32, ARHGAP44, ARHGEF12, ARHGEF28, ARL4D, ARMCX5, ARMH4, ARSD, AS3MT, ASF1A, ASGR1, ASIC1, ASIC3, ATG16L1, ATG9B, ATP2B2, ATP5MC2, ATP6AP1, ATRNL1, B3GALT4, B3GAT1, B3GAT2, B3GNT8, BAALC, BBS1, BBS7, BCAP29, BCAT2, BCL2L13, BDNF, BEST1, BIRC2, BKGD, BMP5, BMP6, BOP1, BPHL, BRI3BP, BROX, BSDC1, BZW2, C14orf119, C19orf25, C1orf216, CABLES1, CABYR, CACNA1A, CACNA1C, CALML4, CALN1, CALR, CAMKK1, CAPN15, CAPNS1, CASK, CAT, CBARP, CBX2, CBX7, CCDC15, CCDC191, CCNDBP1, CCR10, CCT7, CD163L1, CD320, CD59, CDC123, CDC25A, CDH18, CDH22, CDK16, CDK2AP1, CDON, CEND1, CENPW, CEP170B, CERCAM, CERKL, CES3, CFAP68, CHEK1, CHRNB1, CHST10, CLEC11A, CLGN, CLMP, CLUH, CMPK1, CMTR2, CNOT10, CNTN2, COG5, COL13A1, COMMD2, COPS7A, COPS7B, COPZ1, COQ10A, COX18, COX6B1, COX7A1, COXFA4L2, CPEB1, CPNE2, CRACR2A, CRAT, CRB1, CREBL2, CREBRF, CREG1, CRISPLD1, CSNK1E, CSNK2B, CSTPP1, CTSB, CUL1, CUX2, CXCL12, CYB5D2, DALRD3, DAPK1, DAZAP1, DCAKD, DCPS, DCTN2, DDT, DDX25, DGKZ, DHPS, DHRS12, DHX58, DMAC2, DNAJA2, DNAJB5, DNAJB6, DNAJC15, DNALI1, DNASE1L1, DNMT3A, DOC2B, DOK4, DPF2, DPP7, DPY30, DRG2, DYNC2I1, DYNLT2B, ECE1, ECEL1, ECPAS, EI24, EIF2AK3, EIF4A2, ELAPOR2, ELK1, ELP5, EMD, EML3, ENDOD1, ENDOV, ENOX2, ENTREP3, EPAS1, ERLEC1, ESYT2, ETFB, EXOC1, EXOC3L1, EZH2, FABP5, FADS1, FAM110B, FAM167A, FAM221A, FAM3A, FAM50A, FARP1, FASTK, FBXW9, FCRLA, FDX1, FEN1, FEZ1, FGF18, FGFR1OP2, FKBP3, FLYWCH1, FLYWCH2, FOXRED1, FPGT-TNNI3K, FUZ, FYRD1, G3BP1, G6PD, GABRA3, GALE, GALNT11, GALNT18, GALNT5, GANC, GARNL3, GATB, GDI1, GDNF, GFRA2, GGACT, GHDC, GHITM, GLB1L2, GLB1L3, GLG1, GLMN, GLOD4, GLTPD2, GMPR2, GNAI1, GOLGA5, GPAT4, GPR108, GPR137C, GPR50, GPR62, GPR68, GPX7, GRAMD1B, GREM2, GRIK4, GRIN3A, GRPEL1, GSTM1, GSTM2, GSTT2, GYPC, H1-0, H1-10, H4C9, HAP1, HASPIN, HAX1, HDAC6, HDHD2, HDIP1, HEATR6, HELZ2, HERC3, HERPUD2, HINT1, HIP1, HMGCL, HMGCLL1, HMGN5, HOMEZ, HPDL, HS1BP3, HS3ST4, HS6ST3, HSPA14, HSPA1A, HSPA1B, HSPA1L, HSPA8, HUNK, HYLS1, ID1, IFT140, IFT27, IFT74, IGFBPL1, IGLON5, IGSF9B, IKBKG, IL10RA, ILK, INAVA, INO80E, INPP4B, INPP5F, INPP5J, INSIG1, INSYN2A, INTS7, INVS, IQCH, IRAK1, IRS2, ITGAE, ITM2A, ITPR1, JAK1, JAM3, JHY, JUND, KBTBD3, KCNAB2, KCNH2, KCNJ9, KCNK3, KCNK5, KCTD12, KCTD17, KCTD20, KDELR1, KIAA0319, KIAA0319L, KIFBP, KIRREL3, KIZ, KLHDC8A, KLHL12, KLHL24, KLHL27, KLHL29, KLHL4, KRABD3, KRABD5, KRCC1, KRTCAP2, LAGE3, LASP1NB, LDAH, LGI4, LIAT1, LIPE, LMBR1, LMNB1, LOC728743, LPCAT1, LRP5, LRRC23, LRRC4B, LRRC55, LSG1, LSM3, LUZP2, LY6H, LYPD1, MAB21L2, MAGEL2, MANBAL, MAP1LC3A, MAP3K1, MAP3K6, MAP7D2, MAPK11, MARCHF1, MARCHF8, MCHR1, MDGA2, MEPCE, MICAL3, MICOS10, MID2, MIF4GD, MKKS, MKRN3, MMAB, MMADHC, MN1, MOCS1, MOSMO, MPP2, MRPL55, MRPL58, MRTO4, MSANTD2, MSRB2, MST1, MTIF2, MTIF3, MTMR12, MTSS2, MTX1, MVB12A, MXRA7, MYADM, MYADML2, MYD88, NAA60, NAPG, NAV2, NBL1, NCAPD3, NCAPG2, NCBP2, NCBP3, NDRG4, NDST1, NDUFA7, NDUFS4, NDUFS8, NECTIN1, NETO2, NFRKB, NIFK, NIT1, NKX1-2, NOL10, NOL11, NOM1, NOP56, NOP58, NOS3, NPIPA3, NPRL2, NPTN, NR4A3, NRK, NSMCE1, NSMF, NT5C, NTM, NUB1, NUBPL, NUDT12, NUDT9, OAF, OAT, OGFRL1, OLFM3, OLIG2, OPCML, OPTN, OR2L2, OXR1, PACSIN2, PAFAH2, PAIP2, PALM2AKAP2, PAN2, PAPSS1, PARD3, PARP3, PARP8, PAX3, PAXIP1, PBLD, PCBD1, PCBP2, PCDHGA10, PCDHGA11, PCDHGB2, PCDHGB4, PCED1A, PDCD2, PDGFC, PDXDC1, PDZD11, PEBP1, PES1, PHF1, PIBF1, PIGF, PIGK, PIK3IP1, PIM2, PITHD1, PLA2G6, PLPP3, PLXNA3, PLXNB2, PMFBP1, PMPCA, PNPLA3, PNPLA4, POLR2F, POLR2L, POU6F2, PPCS, PPEF1, PPFIA1, PPP1R1A, PPP2R5B, PPP3CA, PRDM10, PRKAG2, PRKN, PRKRA, PRUNE1, PSMB1, PSMB5, PSMG1, PTEN, PTER, PTK2B, PTPRH, PTPRN2, PTPRS, PTPRT, PUS3, PWP2, PXDN, PXMP2, R3HDM1, RABAC1, RAD23A, RASA1, RASGEF1B, RASSF4, RBM34, RCL1, RELT, RENBP, REPIN1, RHCE, RHEB, RNASEK, RNASEL, RND2, RNF152, RNF181, RNF212, RNF215, RNF216, RNF32, RNH1, RPH3AL, RPL10, RPUSD4, RRAGC, RRM2, RRP12, RRP1B, RSPO3, RTF1, RTL9, RTP5, RUSF1, SAXO4, SC5D, SCARB2, SCN3B, SCNN1D, SCOC, SDF2L1, SDHA, SDR39U1, SEC23A, SEC23B, SECISBP2, SELENOK, SFXN1, SGCE, SGK1, SH2D3C, SHANK1, SHISA6, SHQ1, SIAE, SIGMAR1, SIKE1, SIRAL1, SIRT1, SIRT3, SLBP, SLC10A3, SLC16A10, SLC17A5, SLC24A5, SLC26A11, SLC30A10, SLC45A4, SLC48A1, SLC4A2, SLC67A1, SLC6A15, SLC9A9, SLCO3A1, SLFN5, SMARCA2, SMARCAL1, SND1, SNRPD3, SNUPN, SNX19, SNX24, SORCS3, SOX6, SPA17, SPACA9, SPDYE6, SRC, SRPRA, SSTR2, ST18, ST3GAL4, STARD7, STAT4, STRIP2, STT3A, STX5, STX6, SUMO1, SURF1, SYCP2L, SYNM, SYT16, SYT3, SYT9, TAB1, TACC1, TAF7, TAP2, TATDN3, TBC1D30, TBC1D8, TBCEL, TBX19, TCTN2, TECTA, TES, TEX10, TEX2, TEX26, TFAP2C, THAP10, THEM6, THNSL2, THY1, THYN1, TIMM23, TIPRL, TIRAP, TLCD5, TMEM121, TMEM129, TMEM143, TMEM167A, TMEM176B, TMEM179, TMEM183A, TMEM218, TMEM255A, TMEM71, TMEM79, TMSB15A, TMSB4Y, TMTC2, TMUB1, TNFAIP1, TNFSF9, TNIK, TOE1, TOR1B, TP53RK, TPBGL, TPRN, TRAPPC1, TRARG1, TREX1, TRIAP1, TRIM27, TRIM54, TRIM66, TRIM67, TRIM71, TRIM9, TRMT10A, TRMT1L, TRMT61A, TRMT9B, TRPT1, TSPAN11, TSPAN31, TSPYL1, TTC12, TTC39A, TTC4, TUBB4A, TUSC3, TYW2, UBAC1, UBASH3B, UBE2G1, UBE2T, UBE3C, UBL4A, UCHL3, UCN2, UGGT1, UMPS, UNC45A, UROD, USP37, UTP4, VAMP7, VANGL1, VANGL2, VASH1, VCP, VPS25, VPS26B, VPS37A, VWA5A, WASHC3, WDR13, WDR3, WDR46, WDR5, WHRN, WNT5A, XCL1, XKR8, ZBTB21, ZBTB44, ZER1, ZFP2, ZFP42, ZMYND19, ZNF107, ZNF200, ZNF202, ZNF212, ZNF253, ZNF282, ZNF322, ZNF34, ZNF350, ZNF398, ZNF419, ZNF425, ZNF44, ZNF440, ZNF441, ZNF445, ZNF454, ZNF471, ZNF486, ZNF488, ZNF501, ZNF502, ZNF551, ZNF555, ZNF558, ZNF559, ZNF562, ZNF57, ZNF594, ZNF597, ZNF615, ZNF621, ZNF626, ZNF667, ZNF69, ZNF732, ZNF737, ZNF746, ZNF763, ZNF775, ZNF777, ZNF786, ZNF823, ZNF836, ZNF844, ZNF862, ZNF879, ZNF883, ZNF90, ZNF93, ZSCAN18, ZZEF1
Column: mmc2.xlsx-day_7_CASK_KO_DEGs-id
Caption: frameshift. Although some residual transcripts of CASK could be detected at the mRNA level (**Tables S1**)  Table S1. List of day 7 DEGs with TPM counts, fold change, and statistics, related to Figure 2, S1, S2

Genes (806): A4GALT, ABCB8, ABCF2, ABCG1, ABHD17C, ABHD6, ABLIM1, ABTB1, ACAD8, ACADS, ACRBP, ACTMAP, ACTR1B, ACTR3B, ACTRT3, ADA2, ADAM10, ADAMTS8, ADGRB1, ADGRF5, ADGRG1, ADH5, ADRA2A, AFG3L2, AGAP3, AGBL4, AGGF1, AGO2, AIG1, AJAP1, AK5, AKR1B1, AKT2, ALDH4A1, ALG10B, ALX1, AMBP, ANKFY1, ANO4, APBB3, APLP2, ARF3, ARHGAP28, ARHGAP32, ARHGAP44, ARHGEF12, ARHGEF28, ARL4D, ARMCX5, ARMH4, ARSD, AS3MT, ASF1A, ASGR1, ASIC1, ASIC3, ATG16L1, ATG9B, ATP2B2, ATP5MC2, ATP6AP1, ATRNL1, B3GALT4, B3GAT1, B3GAT2, B3GNT8, BAALC, BBS1, BBS7, BCAP29, BCAT2, BCL2L13, BDNF, BEST1, BIRC2, BKGD, BMP5, BMP6, BOP1, BPHL, BRI3BP, BROX, BSDC1, BZW2, C14orf119, C19orf25, C1orf216, CABLES1, CABYR, CACNA1A, CACNA1C, CALML4, CALN1, CALR, CAMKK1, CAPN15, CAPNS1, CASK, CAT, CBARP, CBX2, CBX7, CCDC15, CCDC191, CCNDBP1, CCR10, CCT7, CD163L1, CD320, CD59, CDC123, CDC25A, CDH18, CDH22, CDK16, CDK2AP1, CDON, CEND1, CENPW, CEP170B, CERCAM, CERKL, CES3, CFAP68, CHEK1, CHRNB1, CHST10, CLEC11A, CLGN, CLMP, CLUH, CMPK1, CMTR2, CNOT10, CNTN2, COG5, COL13A1, COMMD2, COPS7A, COPS7B, COPZ1, COQ10A, COX18, COX6B1, COX7A1, COXFA4L2, CPEB1, CPNE2, CRACR2A, CRAT, CRB1, CREBL2, CREBRF, CREG1, CRISPLD1, CSNK1E, CSNK2B, CSTPP1, CTSB, CUL1, CUX2, CXCL12, CYB5D2, DALRD3, DAPK1, DAZAP1, DCAKD, DCPS, DCTN2, DDT, DDX25, DGKZ, DHPS, DHRS12, DHX58, DMAC2, DNAJA2, DNAJB5, DNAJB6, DNAJC15, DNALI1, DNASE1L1, DNMT3A, DOC2B, DOK4, DPF2, DPP7, DPY30, DRG2, DYNC2I1, DYNLT2B, ECE1, ECEL1, ECPAS, EI24, EIF2AK3, EIF4A2, ELAPOR2, ELK1, ELP5, EMD, EML3, ENDOD1, ENDOV, ENOX2, ENTREP3, EPAS1, ERLEC1, ESYT2, ETFB, EXOC1, EXOC3L1, EZH2, FABP5, FADS1, FAM110B, FAM167A, FAM221A, FAM3A, FAM50A, FARP1, FASTK, FBXW9, FCRLA, FDX1, FEN1, FEZ1, FGF18, FGFR1OP2, FKBP3, FLYWCH1, FLYWCH2, FOXRED1, FPGT-TNNI3K, FUZ, FYRD1, G3BP1, G6PD, GABRA3, GALE, GALNT11, GALNT18, GALNT5, GANC, GARNL3, GATB, GDI1, GDNF, GFRA2, GGACT, GHDC, GHITM, GLB1L2, GLB1L3, GLG1, GLMN, GLOD4, GLTPD2, GMPR2, GNAI1, GOLGA5, GPAT4, GPR108, GPR137C, GPR50, GPR62, GPR68, GPX7, GRAMD1B, GREM2, GRIK4, GRIN3A, GRPEL1, GSTM1, GSTM2, GSTT2, GYPC, H1-0, H1-10, H2BC5, H4C9, HAP1, HASPIN, HAX1, HDAC6, HDHD2, HDIP1, HEATR6, HELZ2, HERC3, HERPUD2, HINT1, HIP1, HMGCL, HMGCLL1, HMGN5, HOMEZ, HPDL, HS1BP3, HS3ST4, HS6ST3, HSPA14, HSPA1A, HSPA1B, HSPA1L, HSPA8, HUNK, HYLS1, ID1, IFT140, IFT27, IFT74, IGFBPL1, IGLON5, IGSF9B, IKBKG, IL10RA, ILK, INAVA, INO80E, INPP4B, INPP5F, INPP5J, INSIG1, INSYN2A, INTS7, INVS, IQCH, IRAK1, IRS2, ITGAE, ITM2A, ITPR1, JAK1, JAM3, JHY, JUND, KBTBD3, KCNAB2, KCNH2, KCNJ9, KCNK3, KCNK5, KCTD12, KCTD17, KCTD20, KDELR1, KIAA0319, KIAA0319L, KIFBP, KIRREL3, KIZ, KLHDC8A, KLHL12, KLHL24, KLHL27, KLHL29, KLHL4, KRABD3, KRABD5, KRCC1, KRTCAP2, LAGE3, LASP1NB, LDAH, LGI4, LIAT1, LIPE, LMBR1, LMNB1, LOC728743, LPCAT1, LRP5, LRRC23, LRRC4B, LRRC55, LSG1, LSM3, LUZP2, LY6H, LYPD1, MAB21L2, MAGEL2, MANBAL, MAP1LC3A, MAP3K1, MAP3K6, MAP7D2, MAPK11, MARCHF1, MARCHF8, MCHR1, MDGA2, MEPCE, MICAL3, MICOS10, MID2, MIF4GD, MKKS, MKRN3, MMAB, MMADHC, MN1, MOCS1, MOSMO, MPP2, MRPL55, MRPL58, MRTO4, MSANTD2, MSRB2, MST1, MTIF2, MTIF3, MTMR12, MTSS2, MTX1, MVB12A, MXRA7, MYADM, MYADML2, MYD88, NAA60, NAPG, NAV2, NBL1, NCAPD3, NCAPG2, NCBP2, NCBP3, NDRG4, NDST1, NDUFA7, NDUFS4, NDUFS8, NECTIN1, NETO2, NFRKB, NIFK, NIT1, NKX1-2, NOL10, NOL11, NOM1, NOP56, NOP58, NOS3, NPIPA3, NPRL2, NPTN, NR4A3, NRK, NSMCE1, NSMF, NT5C, NTM, NUB1, NUBPL, NUDT12, NUDT9, OAF, OAT, OGFRL1, OLFM3, OLIG2, OPCML, OPTN, OR2L2, OXR1, PACSIN2, PAFAH2, PAIP2, PALM2AKAP2, PAN2, PAPSS1, PARD3, PARP3, PARP8, PAX3, PAXIP1, PBLD, PCBD1, PCBP2, PCDHGA10, PCDHGA11, PCDHGB2, PCDHGB4, PCED1A, PDCD2, PDGFC, PDXDC1, PDZD11, PEBP1, PES1, PHF1, PIBF1, PIGF, PIGK, PIK3IP1, PIM2, PITHD1, PLA2G6, PLPP3, PLXNA3, PLXNB2, PMFBP1, PMPCA, PNPLA3, PNPLA4, POLR2F, POLR2L, POU6F2, PPCS, PPEF1, PPFIA1, PPP1R1A, PPP2R5B, PPP3CA, PRDM10, PRKAG2, PRKN, PRKRA, PRUNE1, PSMB1, PSMB5, PSMG1, PTEN, PTER, PTK2B, PTPRH, PTPRN2, PTPRS, PTPRT, PUS3, PWP2, PXDN, PXMP2, R3HDM1, RABAC1, RAD23A, RASA1, RASGEF1B, RASSF4, RBM34, RCL1, RELT, RENBP, REPIN1, RHCE, RHEB, RNASEK, RNASEL, RND2, RNF152, RNF181, RNF212, RNF215, RNF216, RNF32, RNH1, RPH3AL, RPL10, RPUSD4, RRAGC, RRM2, RRP12, RRP1B, RSPO3, RTF1, RTL9, RTP5, RUSF1, SARS1, SAXO4, SC5D, SCARB2, SCN3B, SCNN1D, SCOC, SDF2L1, SDHA, SDR39U1, SEC23A, SEC23B, SECISBP2, SELENOK, SFXN1, SGCE, SGK1, SH2D3C, SHANK1, SHISA6, SHQ1, SIAE, SIGMAR1, SIKE1, SIRAL1, SIRT1, SIRT3, SLBP, SLC10A3, SLC16A10, SLC17A5, SLC24A5, SLC26A11, SLC30A10, SLC45A4, SLC48A1, SLC4A2, SLC67A1, SLC6A15, SLC9A9, SLCO3A1, SLFN5, SMARCA2, SMARCAL1, SND1, SNRPD3, SNUPN, SNX19, SNX24, SORCS3, SOX6, SPA17, SPACA9, SPDYE6, SRC, SRPRA, SSTR2, ST18, ST3GAL4, STARD7, STAT4, STRIP2, STT3A, STX5, STX6, SUMO1, SURF1, SYCP2L, SYNM, SYT16, SYT3, SYT9, TAB1, TACC1, TAF7, TAP2, TATDN3, TBC1D30, TBC1D8, TBCEL, TBX19, TCTN2, TECTA, TES, TEX10, TEX2, TEX26, TFAP2C, THAP10, THEM6, THNSL2, THY1, THYN1, TIMM23, TIPRL, TIRAP, TLCD5, TMEM121, TMEM129, TMEM143, TMEM167A, TMEM176B, TMEM179, TMEM183A, TMEM218, TMEM255A, TMEM71, TMEM79, TMSB15A, TMSB4Y, TMTC2, TMUB1, TNFAIP1, TNFSF9, TNIK, TOE1, TOR1B, TP53RK, TPBGL, TPRN, TRAPPC1, TRARG1, TREX1, TRIAP1, TRIM27, TRIM54, TRIM66, TRIM67, TRIM71, TRIM9, TRMT10A, TRMT1L, TRMT61A, TRMT9B, TRPT1, TSPAN11, TSPAN31, TSPYL1, TTC12, TTC39A, TTC4, TUBB4A, TUSC3, TYW2, UBAC1, UBASH3B, UBE2G1, UBE2T, UBE3C, UBL4A, UCHL3, UCN2, UGGT1, UMPS, UNC45A, UROD, USP37, UTP4, VAMP7, VANGL1, VANGL2, VASH1, VCP, VPS25, VPS26B, VPS37A, VWA5A, WASHC3, WDR13, WDR3, WDR46, WDR5, WHRN, WNT5A, XCL1, XKR8, ZBTB21, ZBTB44, ZER1, ZFP2, ZFP42, ZMYND19, ZNF107, ZNF200, ZNF202, ZNF212, ZNF253, ZNF282, ZNF322, ZNF34, ZNF350, ZNF398, ZNF419, ZNF425, ZNF44, ZNF440, ZNF441, ZNF445, ZNF454, ZNF471, ZNF486, ZNF488, ZNF501, ZNF502, ZNF551, ZNF555, ZNF558, ZNF559, ZNF562, ZNF57, ZNF594, ZNF597, ZNF615, ZNF621, ZNF626, ZNF667, ZNF69, ZNF732, ZNF737, ZNF746, ZNF763, ZNF775, ZNF777, ZNF786, ZNF823, ZNF836, ZNF844, ZNF862, ZNF879, ZNF883, ZNF90, ZNF93, ZSCAN18, ZZEF1
Column: mmc2.xlsx-day_7_CASK_KO_DEGs-Gene_Symbol

Genes (34): ACTC1, ALDOC, ARHGEF2, BCL11A, BEND7, C1orf198, DIAPH2, DICER1, DUSP10, EFNB1, EZR, FAM133A, FMR1, ICAM5, KIF14, LRBA, LRCH2, MSN, MTMR1, MYO5C, NDRG1, NEDD4, NOS1, NOTCH2, OCRL, PTGS2, PUM2, RBMX2, ROR2, SLC25A5, SORL1, TAF9B, WDR44, WDR45
Column: mmc10.xlsx-d28_PPI-1st_2nd_interactors-DEG
Caption: modest number of primary (direct) and secondary (indirect) protein interactors of CASK (Figure S11, **Table S9**)  Table S9. Mapping of day 28 DEGs to CASK PPI network, related to Figure 7, S11

Genes (875): A4GALT, AARSD1, ABCA7, ABHD17A, ABLIM1, ACAD8, ACHE, ACLY, ACVR2A, ADAMTS18, ADAP1, ADCY1, ADD2, ADGRL2, ADORA1, AGAP1, AGAP2, AGFG1, AGPAT4, AGRN, AHCYL1, AK1, AKAP1, AKAP8L, AKIP1, ALDH7A1, ALDOC, AMOTL2, ANKFY1, ANKRD11, ANKRD12, ANP32A, ANP32E, ANXA2, AP1G1, AP3D1, AP5S1, AP5Z1, APBA1, APBB1, APBB3, APC2, APLP2, APOL6, ARFGAP2, ARG2, ARHGAP10, ARHGAP23, ARHGAP28, ARHGDIG, ARHGEF10L, ARHGEF12, ARHGEF2, ARHGEF25, ARHGEF28, ARHGEF40, ARID1A, ARID4A, ARID5A, ARID5B, ARPIN-AP3S2, ARRB1, ASB2, ASGR1, ASNS, ASPHD1, ATCAY, ATP13A2, ATP5F1A, ATP5PO, ATP6V0C, ATP6V1A, ATXN7L1, ATXN7L2, AUTS2, AZU1, B3GAT1, BAIAP2L2, BASP1, BAZ2B, BBLN, BCKDHA, BCL11A, BCL11B, BCL2L1, BCL6, BCLAF1, BCOR, BHLHE41, BMERB1, BMP8A, BOK, BRD9, BRF1, BRINP1, BRSK2, BSN, C11orf58, C12orf57, C13orf42, C1QTNF4, C1orf198, C1orf216, C22orf23, C2CD4C, CA10, CA11, CACNA2D3, CADM2, CADM4, CAMK1G, CAMK2N2, CAMTA1, CAMTA2, CASC3, CASP3, CATSPERZ, CBLN2, CBS, CCDC12, CCDC136, CCDC28B, CCNDBP1, CCNY, CCR10, CD2BP2, CDC42EP1, CDH11, CDH13, CDH18, CDH4, CDK5R1, CDKN1B, CELF4, CEMIP, CEND1, CHAC1, CHAT, CHD3, CHD5, CHGB, CHL1, CHMP2A, CHRM2, CHRM3, CHRM4, CHRNA4, CHST2, CHST8, CHURC1-FNTB, CIRBP, CITED2, CIZ1, CKAP5, CKB, CLASP2, CLDN6, CLIC1, CLIP3, CLMP, CLSTN2, CLTC, CMIP, CNN2, CNP, CNTN1, CNTN4, COA7, COG4, COL2A1, CORO1A, CORO7, COX7A1, COXFA4L2, CPE, CPEB1, CPLX1, CPSF6, CPXM1, CRACR2B, CREB5, CREG2, CRIP2, CRMP1, CSDC2, CSDE1, CSKMT, CTNND1, CTTNBP2NL, CUX2, CYB5D2, CYBA, CYFIP2, CYGB, CYTH2, DACT1, DAGLB, DALRD3, DBNDD2, DCTN1, DDA1, DDAH2, DDRGK1, DDX19B, DDX25, DDX3Y, DDX41, DGCR2, DHRS13, DHRS3, DHX30, DICER1, DIDO1, DIP2C, DIRAS2, DIXDC1, DLGAP4, DMAC2, DNAJB5, DNAJC6, DNMT3A, DOCK4, DPF2, DPYSL4, DPYSL5, DRAXIN, DRD2, DSCAM, DTNA, DTNBP1, DTX1, DTX3, DUSP10, DUSP4, DUSP6, EBF1, ECHDC3, ECI1, EEF1A1, EEF1A2, EEF1D, EEF2, EFNA1, EGLN2, EGR1, EIF3A, EIF3C, EIF3L, EIF4E2, EIF4G1, EIF4G3, ELMOD1, EMC1, EMC10, ENHO, ENO2, ENO3, ENSA, ENTR1, EP300, EPHA4, EPHA5, EPHA8, EPN1, EPS15L1, EPS8L1, ERGIC3, ESRRB, ESRRG, EZR, FAAP20, FABP3, FADS1, FAM131A, FAM168A, FAM193A, FAM20C, FAM219A, FAM53C, FAM78B, FASN, FAT1, FAT3, FAXC, FBN3, FBXO2, FBXO21, FBXO42, FBXO44, FBXW8, FCHSD1, FEZ1, FGF10, FIGN, FILIP1, FILIP1L, FNDC10, FOXD1, FOXO3, FOXRED1, FRMD4B, FRY, FSD1, FSTL3, FYRD1, GAB2, GABRA5, GADD45GIP1, GALNT9, GAPDH, GBP2, GID8, GLB1L3, GLOD4, GLRA3, GLS2, GMIP, GNG3, GNG4, GON4L, GOT1, GPAT2, GPAT3, GPC2, GPI, GPM6A, GPR12, GPRIN3, GPX1, GPX3, GREB1, GREM2, GRIA2, GRIP1, GRM8, GRWD1, GSK3A, GTF3C1, GTPBP2, H3-3B, HDAC5, HDGFL2, HECTD4, HEG1, HELZ2, HERC1, HES4, HES6, HHIP, HIC1, HIP1, HIPK2, HNRNPH1, HNRNPH3, HRH3, HRK, HS3ST2, HSD11B1L, HSPBP1, HTR7, ICA1, ICAM5, ID2, ID3, IER2, IFITM10, IFRD1, IGDCC4, IGFBP5, IGSF9B, IKZF2, IL11, IL31RA, ILF3, INPP5J, INTS1, INTS11, IPO9, IRAK1, IRF3, IRX1, IRX2, ISYNA1, JAM2, JAM3, JPT1, KATNB1, KCNH8, KCNIP4, KCTD16, KDM5B, KIF1B, KIF26A, KIF26B, KIF2A, KIRREL3, KLC1, KMO, KNDC1, KNOP1, KPNA2, KREMEN2, KRTAP5-2, L3MBTL3, LAPTM4B, LARS1, LAYN, LDHA, LDHB, LEFTY2, LEO1, LGI2, LHFPL6, LHX4, LIMCH1, LIMD2, LINGO2, LINGO3, LIX1, LMO3, LMO4, LOC102724023, LOC102724594, LRRC14, LRRC24, LRRC26, LRRC75B, LRRK1, LRRTM1, LRRTM2, LRRTM3, LSM14B, LSS, LUC7L, MAD2L2, MAEA, MAF, MAML3, MAP2, MAP2K1, MAP4K4, MAP7D1, MAPK3, MAPK8IP1, MAPT, MATK, MAZ, MCAM, MEAF6, MED24, MED8, MEF2C, MEGF8, MFAP2, MGAT5, MICALL1, MIF, MKRN1, MLLT3, MMP24OS, MN1, MND1, MOAP1, MPDU1, MPST, MRPL16, MRPL28, MRPS11, MRPS18A, MRPS9, MTCL3, MTMR4, MVD, MXRA8, MYCBP2, MYL6, MYO18A, MYO1C, MZT2A, N4BP3, NAB2, NADK, NANOS3, NAXD, NCAM1, NCAPH2, NCBP3, NCDN, NCOR1, NDRG1, NDUFA9, NDUFS1, NDUFS2, NDUFS5, NECAP1, NEDD4L, NELL2, NES, NFATC1, NFIB, NFIC, NFX1, NHERF2, NHP2, NIPAL3, NISCH, NKAIN4, NLGN2, NOP53, NOS1, NOVA1, NPB, NPM1, NPY1R, NR2F2, NREP, NRSN2, NSA2, NSG1, NSG2, NT5DC2, NTM, NTNG2, NTRK3, NUDT14, NUDT16L1, NWD2, NXPH1, OCIAD1, OGDHL, OPCML, OPN3, OXA1L, OXCT1, P4HTM, PAF1, PAICS, PALD1, PALM, PALM2AKAP2, PAPPA, PAPSS1, PARM1, PATZ1, PCDH9, PCDHA4, PCDHGB6, PCIF1, PCM1, PCOLCE, PDE4A, PDE4C, PDE4DIP, PDXK, PEG10, PELP1, PEX19, PFDN2, PFKM, PGAM1, PGD, PHACTR3, PHF21B, PHF24, PHOX2A, PIANP, PIAS3, PIGQ, PIGS, PIK3R1, PIK3R2, PINLYP, PIRT, PITPNM1, PITPNM2, PITPNM3, PIWIL2, PLEKHA1, PLEKHB2, PLEKHG6, PLPP2, PMF1-BGLAP, PNMA2, PODXL2, POU4F1, PPDPF, PPFIA3, PPFIBP1, PPL, PPM1G, PPP1R15A, PPP2R1A, PPP2R5B, PPT1, PRCC, PRDM11, PRICKLE2, PRKAR1B, PRKG1, PRLHR, PRMT5, PRPF19, PRPF6, PRPH, PRR36, PRR5, PRRC2C, PRRT2, PRSS12, PSD3, PSMC3, PSMC5, PSPC1, PTP4A1, PTPN5, PTPRD, PTPRT, PUSL1, R3HDM1, RAB11FIP4, RAB30, RAB3A, RAB40C, RAB6B, RAC3, RAN, RARB, RASGEF1B, RASGRF1, RASL10A, RBBP4, RBFOX3, RBM39, RBM4, RBMS1, RCOR2, RDH13, RELL2, RELN, RERE, REX1BD, RFX1, RGMA, RHOC, RHOF, RHPN2, RIMBP2, RING1, RIT1, RNASEH2C, RNF122, RNF152, RNF212, RNF214, RNF40, RNF44, ROBO1, RPL15, RPL28, RPL3, RPL4, RPL8, RPUSD4, RUBCN, RUNDC3A, RUSC1, RUSF1, RUVBL2, RWDD2B, RXRG, SAFB2, SALL2, SAMD11, SAMD4A, SARM1, SARS1, SBK1, SC5D, SCAF1, SCD, SCG2, SCN3B, SDK2, SEMA3A, SEMA6A, SEPTIN2, SEPTIN3, SERINC2, SETD5, SEZ6L, SEZ6L2, SFPQ, SH2B1, SH2D3C, SH3BP5, SHC3, SHISA5, SHMT2, SHOX2, SIGIRR, SIK3, SIRT3, SLC18A3, SLC25A12, SLC25A23, SLC33A2, SLC35E2B, SLC44A5, SLC4A3, SLC5A7, SLC7A1, SLIT3, SLU7, SMAD1, SMAP2, SMARCA4, SMARCAD1, SMARCC2, SMARCD1, SMIM29, SMN2, SNAP25, SNRNP200, SNX1, SNX22, SOBP, SON, SORBS1, SORL1, SPATA2L, SPCS2, SPHK2, SPINT2, SPOCK1, SPOCK2, SPRED2, SPRED3, SPRY4, SPSB4, SPTBN1, SRA1, SREBF1, SREBF2, SRPRA, SSRP1, ST3GAL1, ST3GAL6, ST6GALNAC5, ST8SIA1, STAT3, STAU2, STK32A, STMN3, STMN4, STRIP1, STRN4, STUB1, STX1B, SUGP1, SUPT5H, SURF6, SUSD2, SUSD4, SV2A, SYNGR3, SYT17, SYT2, SYT3, SYT5, SYT6, TAF6, TAOK2, TARS1, TBC1D3L, TBC1D9, TBCB, TCERG1L, TCF7L2, TECR, TES, THOC5, THSD7B, THYN1, TLE2, TMEM127, TMEM132B, TMEM169, TMEM200C, TMEM240, TMEM54, TMEM59L, TMEM9, TMOD1, TNFAIP1, TNNT1, TOP1, TOR1B, TP53BP1, TP53INP2, TPI1, TPM3, TPM4, TPPP, TRAF4, TRAPPC14, TRIM16, TRIM3, TRIM41, TRIM67, TRIOBP, TRPM2, TRPS1, TSHZ1, TSPAN32, TSPAN5, TSTD1, TTBK2, TTC9, TTC9B, TUFM, TXNDC11, UAP1L1, UBA52, UBAP2L, UBE2E3, UBE2O, UBE2QL1, UBR4, UBXN1, UNC45A, UNC5C, UQCRC1, USF1, USP15, USP22, USP49, USP54, VAMP2, VAPA, VASP, VGF, VKORC1, VPS26B, VSX2, VWA1, VWA5A, WARS1, WBP1L, WDR27, WDR82, WDR86, WRNIP1, YBX1, YBX2, YLPM1, YPEL4, YTHDF3, ZC3HAV1, ZFHX2, ZFTA, ZHX2, ZKSCAN1, ZMIZ1, ZNF202, ZNF362, ZNF385D, ZNF441, ZNF496, ZNF512B, ZNF540, ZNF580, ZNF618, ZNF668, ZNF843, ZZEF1
Column: mmc6.xlsx-d28_K01_K02_vs_WT_up-ENSEMBL_id
Caption: that were commonly dysregulated in both KO1 and KO2 compared to WT (Figure 7A, **Table S5**)  Table S5. List of day 28 DEGs with raw, TPM counts, fold change, and statistics, related to Figure 7, S10

Genes (876): A4GALT, AARSD1, ABCA7, ABHD17A, ABLIM1, ACAD8, ACHE, ACLY, ACVR2A, ADAMTS18, ADAP1, ADCY1, ADD2, ADGRL2, ADORA1, AGAP1, AGAP2, AGFG1, AGPAT4, AGRN, AHCYL1, AK1, AKAP1, AKAP8L, AKIP1, ALDH7A1, ALDOC, AMOTL2, ANKFY1, ANKRD11, ANKRD12, ANP32A, ANP32E, ANXA2, AP1G1, AP3D1, AP5S1, AP5Z1, APBA1, APBB1, APBB3, APC2, APLP2, APOL6, ARFGAP2, ARG2, ARHGAP10, ARHGAP23, ARHGAP28, ARHGDIG, ARHGEF10L, ARHGEF12, ARHGEF2, ARHGEF25, ARHGEF28, ARHGEF40, ARID1A, ARID4A, ARID5A, ARID5B, ARPIN-AP3S2, ARRB1, ASB2, ASGR1, ASNS, ASPHD1, ATCAY, ATP13A2, ATP5F1A, ATP5PO, ATP6V0C, ATP6V1A, ATXN7L1, ATXN7L2, AUTS2, AZU1, B3GAT1, BAIAP2L2, BASP1, BAZ2B, BBLN, BCKDHA, BCL11A, BCL11B, BCL2L1, BCL6, BCLAF1, BCOR, BHLHE41, BMERB1, BMP8A, BOK, BRD9, BRF1, BRINP1, BRSK2, BSN, C11orf58, C12orf57, C13orf42, C1QTNF4, C1orf198, C1orf216, C22orf23, C2CD4C, CA10, CA11, CACNA2D3, CADM2, CADM4, CAMK1G, CAMK2N2, CAMTA1, CAMTA2, CASC3, CASP3, CATSPERZ, CBLN2, CBS, CCDC12, CCDC136, CCDC28B, CCNDBP1, CCNY, CCR10, CD2BP2, CDC42EP1, CDH11, CDH13, CDH18, CDH4, CDK5R1, CDKN1B, CELF4, CEMIP, CEND1, CHAC1, CHAT, CHD3, CHD5, CHGB, CHL1, CHMP2A, CHRM2, CHRM3, CHRM4, CHRNA4, CHST2, CHST8, CHURC1-FNTB, CIRBP, CITED2, CIZ1, CKAP5, CKB, CLASP2, CLDN6, CLIC1, CLIP3, CLMP, CLSTN2, CLTC, CMIP, CNN2, CNP, CNTN1, CNTN4, COA7, COG4, COL2A1, CORO1A, CORO7, COX7A1, COXFA4L2, CPE, CPEB1, CPLX1, CPSF6, CPXM1, CRACR2B, CREB5, CREG2, CRIP2, CRMP1, CSDC2, CSDE1, CSKMT, CTNND1, CTTNBP2NL, CUX2, CYB5D2, CYBA, CYFIP2, CYGB, CYTH2, DACT1, DAGLB, DALRD3, DBNDD2, DCTN1, DDA1, DDAH2, DDRGK1, DDX19B, DDX25, DDX3Y, DDX41, DGCR2, DHRS13, DHRS3, DHX30, DICER1, DIDO1, DIP2C, DIRAS2, DIXDC1, DLGAP4, DMAC2, DNAJB5, DNAJC6, DNMT3A, DOCK4, DPF2, DPYSL4, DPYSL5, DRAXIN, DRD2, DSCAM, DTNA, DTNBP1, DTX1, DTX3, DUSP10, DUSP4, DUSP6, EBF1, ECHDC3, ECI1, EEF1A1, EEF1A2, EEF1D, EEF2, EFNA1, EGLN2, EGR1, EIF3A, EIF3C, EIF3L, EIF4E2, EIF4G1, EIF4G3, ELMOD1, EMC1, EMC10, ENHO, ENO2, ENO3, ENSA, ENTR1, EP300, EPHA4, EPHA5, EPHA8, EPN1, EPS15L1, EPS8L1, ERGIC3, ESRRB, ESRRG, EZR, FAAP20, FABP3, FADS1, FAM131A, FAM168A, FAM193A, FAM20C, FAM219A, FAM53C, FAM78B, FASN, FAT1, FAT3, FAXC, FBN3, FBXO2, FBXO21, FBXO42, FBXO44, FBXW8, FCHSD1, FEZ1, FGF10, FIGN, FILIP1, FILIP1L, FNDC10, FOXD1, FOXO3, FOXRED1, FRMD4B, FRY, FSD1, FSTL3, FYRD1, GAB2, GABRA5, GADD45GIP1, GALNT9, GAPDH, GBP2, GID8, GLB1L3, GLOD4, GLRA3, GLS2, GMIP, GNG3, GNG4, GON4L, GOT1, GPAT2, GPAT3, GPC2, GPI, GPM6A, GPR12, GPRIN3, GPX1, GPX3, GREB1, GREM2, GRIA2, GRIP1, GRM8, GRWD1, GSK3A, GTF3C1, GTPBP2, H3-3B, HDAC5, HDGFL2, HECTD4, HEG1, HELZ2, HERC1, HES4, HES6, HHIP, HIC1, HIP1, HIPK2, HNRNPH1, HNRNPH3, HRH3, HRK, HS3ST2, HSD11B1L, HSPBP1, HTR7, ICA1, ICAM5, ID2, ID3, IER2, IFITM10, IFRD1, IGDCC4, IGFBP5, IGSF9B, IKZF2, IL11, IL31RA, ILF3, INPP5J, INTS1, INTS11, IPO9, IRAK1, IRF3, IRX1, IRX2, ISYNA1, JAM2, JAM3, JPT1, KATNB1, KCNH8, KCNIP4, KCTD16, KDM5B, KIF1B, KIF26A, KIF26B, KIF2A, KIRREL3, KLC1, KMO, KNDC1, KNOP1, KPNA2, KREMEN2, KRTAP5-2, L3MBTL3, LAPTM4B, LARS1, LAYN, LDHA, LDHB, LEFTY2, LEO1, LGI2, LHFPL6, LHX4, LIMCH1, LIMD2, LINGO2, LINGO3, LIX1, LMO3, LMO4, LOC102724023, LOC102724594, LRRC14, LRRC24, LRRC26, LRRC75B, LRRK1, LRRTM1, LRRTM2, LRRTM3, LSM14B, LSS, LUC7L, MAD2L2, MAEA, MAF, MAML3, MAP2, MAP2K1, MAP4K4, MAP7D1, MAPK3, MAPK8IP1, MAPT, MATK, MAZ, MCAM, MEAF6, MED24, MED8, MEF2C, MEGF8, MFAP2, MGAT5, MICALL1, MIF, MKRN1, MLLT3, MMP24OS, MN1, MND1, MOAP1, MPDU1, MPST, MRPL16, MRPL28, MRPS11, MRPS18A, MRPS9, MTCL3, MTMR4, MVD, MXRA8, MYCBP2, MYL6, MYO18A, MYO1C, MZT2A, N4BP3, NAB2, NADK, NANOS3, NAXD, NCAM1, NCAPH2, NCBP3, NCDN, NCOR1, NDRG1, NDUFA9, NDUFS1, NDUFS2, NDUFS5, NECAP1, NEDD4L, NELL2, NES, NFATC1, NFIB, NFIC, NFX1, NHERF2, NHP2, NIPAL3, NISCH, NKAIN4, NLGN2, NOP53, NOS1, NOVA1, NPB, NPM1, NPY1R, NR2F2, NREP, NRSN2, NSA2, NSG1, NSG2, NT5DC2, NTM, NTNG2, NTRK3, NUDT14, NUDT16L1, NWD2, NXPH1, OCIAD1, OGDHL, OPCML, OPN3, OXA1L, OXCT1, P4HTM, PAF1, PAICS, PALD1, PALM, PALM2AKAP2, PAPPA, PAPSS1, PARM1, PATZ1, PCDH9, PCDHA4, PCDHGB6, PCIF1, PCM1, PCOLCE, PDE4A, PDE4C, PDE4DIP, PDXK, PEG10, PELP1, PEX19, PFDN2, PFKM, PGAM1, PGD, PHACTR3, PHF21B, PHF24, PHOX2A, PIANP, PIAS3, PIGQ, PIGS, PIK3R1, PIK3R2, PINLYP, PIRT, PITPNM1, PITPNM2, PITPNM3, PIWIL2, PLEKHA1, PLEKHB2, PLEKHG6, PLPP2, PMF1-BGLAP, PNMA2, PODXL2, POU4F1, PPDPF, PPFIA3, PPFIBP1, PPL, PPM1G, PPP1R15A, PPP2R1A, PPP2R5B, PPT1, PRCC, PRDM11, PRICKLE2, PRKAR1B, PRKG1, PRLHR, PRMT5, PRPF19, PRPF6, PRPH, PRR36, PRR5, PRRC2C, PRRT2, PRSS12, PSD3, PSMC3, PSMC5, PSPC1, PTP4A1, PTPN5, PTPRD, PTPRT, PUSL1, R3HDM1, RAB11FIP4, RAB30, RAB3A, RAB40C, RAB6B, RAC3, RAN, RARB, RASGEF1B, RASGRF1, RASL10A, RBBP4, RBFOX3, RBM39, RBM4, RBMS1, RCOR2, RDH13, RELL2, RELN, RERE, REX1BD, RFX1, RGMA, RHOC, RHOF, RHPN2, RIMBP2, RING1, RIT1, RNASEH2C, RNF122, RNF152, RNF212, RNF214, RNF40, RNF44, ROBO1, RPL15, RPL28, RPL3, RPL4, RPL8, RPUSD4, RUBCN, RUNDC3A, RUSC1, RUSF1, RUVBL2, RWDD2B, RXRG, SAFB2, SALL2, SAMD11, SAMD4A, SARM1, SARS1, SBK1, SC5D, SCAF1, SCD, SCG2, SCN3B, SDK2, SEMA3A, SEMA6A, SEPTIN2, SEPTIN3, SERINC2, SETD5, SEZ6L, SEZ6L2, SFPQ, SH2B1, SH2D3C, SH3BP5, SHC3, SHISA5, SHMT2, SHOX2, SIGIRR, SIK3, SIRT3, SLC18A3, SLC25A12, SLC25A23, SLC33A2, SLC35E2B, SLC44A5, SLC4A3, SLC5A7, SLC7A1, SLIT3, SLU7, SMAD1, SMAP2, SMARCA4, SMARCAD1, SMARCC2, SMARCD1, SMIM29, SMN2, SNAP25, SNRNP200, SNX1, SNX22, SOBP, SON, SORBS1, SORL1, SPATA2L, SPCS2, SPHK2, SPINT2, SPOCK1, SPOCK2, SPRED2, SPRED3, SPRY4, SPSB4, SPTBN1, SRA1, SREBF1, SREBF2, SRPRA, SSRP1, ST3GAL1, ST3GAL6, ST6GALNAC5, ST8SIA1, STAT3, STAU2, STK32A, STMN3, STMN4, STRIP1, STRN4, STUB1, STX1B, SUGP1, SUPT5H, SURF6, SUSD2, SUSD4, SV2A, SYNGR3, SYT17, SYT2, SYT3, SYT5, SYT6, TAF6, TAOK2, TARS1, TBC1D3L, TBC1D9, TBCB, TBCE, TCERG1L, TCF7L2, TECR, TES, THOC5, THSD7B, THYN1, TLE2, TMEM127, TMEM132B, TMEM169, TMEM200C, TMEM240, TMEM54, TMEM59L, TMEM9, TMOD1, TNFAIP1, TNNT1, TOP1, TOR1B, TP53BP1, TP53INP2, TPI1, TPM3, TPM4, TPPP, TRAF4, TRAPPC14, TRIM16, TRIM3, TRIM41, TRIM67, TRIOBP, TRPM2, TRPS1, TSHZ1, TSPAN32, TSPAN5, TSTD1, TTBK2, TTC9, TTC9B, TUFM, TXNDC11, UAP1L1, UBA52, UBAP2L, UBE2E3, UBE2O, UBE2QL1, UBR4, UBXN1, UNC45A, UNC5C, UQCRC1, USF1, USP15, USP22, USP49, USP54, VAMP2, VAPA, VASP, VGF, VKORC1, VPS26B, VSX2, VWA1, VWA5A, WARS1, WBP1L, WDR27, WDR82, WDR86, WRNIP1, YBX1, YBX2, YLPM1, YPEL4, YTHDF3, ZC3HAV1, ZFHX2, ZFTA, ZHX2, ZKSCAN1, ZMIZ1, ZNF202, ZNF362, ZNF385D, ZNF441, ZNF496, ZNF512B, ZNF540, ZNF580, ZNF618, ZNF668, ZNF843, ZZEF1
Column: mmc6.xlsx-d28_K01_K02_vs_WT_up-gene_symbol
Caption: that were commonly dysregulated in both KO1 and KO2 compared to WT (Figure 7A, **Table S5**)  Table S5. List of day 28 DEGs with raw, TPM counts, fold change, and statistics, related to Figure 7, S10

Paper: PMC9574418 (part 1 of 4)
